Paper: PMC6144539
Gene lists read by software from the paper's tables and supplementary files (Rummagene). Names were converted to human gene symbols, whatever the organism studied; row order is not kept.

Column: ol-16-04-5075.nxml--Unnamed_0
Caption: synthetized from Genewiz, Inc. (South Plainfield, NJ, USA). The primer sequences are detailed in **Table II**  Sequences of the primers used in the present studyGene nameSNAI1KDM1AHDAC1TWST1CDH1MTA3GSK3Bβ-actin
Genes (6): CDH1 KDM1A MTA3 HDAC1 SNAI1 GSK3B
